Paper: PMC6962451 (part 1 of 2)
Gene lists read by software from the paper's tables and supplementary files (Rummagene). Names were converted to human gene symbols, whatever the organism studied; row order is not kept.

Column: 41598_2019_57305_MOESM3_ESM.xlsx-Sheet1-ISLET_PROMOTING_REGULATION_PROTEIN_SETS
Caption: increased by encapsulation, from 7.51% regulated in response to the differentiation cocktail alone to **2**  Supplemental Table 2
Genes (814): A1CF AAAS AACS ABCD3 ABHD10 ABRAXAS2 ACAD11 ACAD8 ACAD9 ACADS ACAT1 ACSL4 ACSS1 ACSS2 ACTA1 ACTR10 ACTR1B ACTR3B ACY1 ADA ADAM17 ADAMTS9 ADGB ADH1B ADI1 AFG2A AFP AGL AGO2 AGR2 AHSG AIF1L AK2 AK4 AKAP7 ALDH1A1 ALDH1B1 ALDH1L2 ALG3 ALKBH5 ALPL AMPD2 AMY2A ANAPC5 ANKFY1 ANKRD17 ANKRD44 ANLN ANO10 AOX1 AP1S3 AP3B2 APEH API5 APMAP APOC3 APOL2 ARF4 ARHGDIA ARID3B ARL2 ARL6IP5 ARSA AS3MT ASPSCR1 ASRGL1 ATAD3A ATIC ATL3 ATP5MF-PTCD1 ATP5MK ATP5PD ATP6V1E1 ATP8A1 AZGP1 B3GLCT B4GALT4 BANF1 BCAS2 BCAT2 BCL2L1 BCL2L13 BCL2L15 BID BIN1 BMERB1 BTF3 BUD31 BZW1 C12orf57 C4A C4BPA CADPS CALD1 CAMK2D CAND2 CAP1 CAP2 CAPRIN1 CAPZB CASP3 CBR4 CCAR1 CCDC22 CCN1 CCNB1 CCZ1 CD44 CD59 CD9 CDH1 CDK9 CELA2A CELA2B CELF2 CEMIP2 CENPH CFC1 CHCHD7 CHDH CHERP CHGA CHGB CHN1 CIAO1 CIP2A CISD2 CKMT1A CLDN6 CLIP1 CLU CNN1 CNN2 CNN3 CNPY3 COA3 COBLL1 COG3 COL3A1 COL4A1 COL6A2 COL6A3 COLGALT1 COMMD6 COPZ1 CORO1C COX6C COX7A2 CPA1 CPE CPLX2 CPNE1 CPVL CRIP2 CRTAP CRYAB CRYM CS CSE1L CSNK2B CSRP2 CST6 CSTF2T CSTF3 CTCF CTNNA2 CTNNB1 CTRC CTRL CTSZ CUL4A CUTC CWC15 CXXC1 CYB5R1 CYCS DBT DCAF7 DCTD DDAH2 DDX20 DDX39A DDX39B DENND3 DGKZ DHCR24 DHFR DHODH DHX15 DHX29 DIABLO DIMT1 DIP2B DLGAP4 DLGAP5 DNAH14 DNAJC19 DPEP1 DPH2 DPH5 DPP7 DPYSL3 DR1 DTYMK DUS1L DUT DYSF EARS2 ECHDC3 ECI1 ECM1 EEF1G EFTUD2 EHD1 EI24 EIF2B2 EIF3H ELOC ELP1 EMC10 EMC6 ENAH ENDOG ENGASE EPCAM ERG28 ERO1A ERO1B ERP27 ESRP1 ETHE1 EXOSC10 EXOSC2 EXOSC4 EXOSC5 EYA3 F11R FAAH FABP1 FABP5 FADD FAH FAHD2A FAIM FAM107B FAM114A1 FAM162A FASN FASTKD1 FBN1 FBP1 FCSK FDXR FGA FGB FHL2 FIP1L1 FKBP10 FLNC FLOT1 FMOD FNBP1L FNDC3A FNTA FSCN1 FTH1 FTSJ1 G3BP1 GALM GALNT3 GATAD2A GCC1 GCG GCLM GDI1 GEMIN6 GGA3 GGCX GGH GHITM GINS2 GJA1 GLB1 GLDC GLIPR2 GLMN GLO1 GLRX5 GLUL GMFB GNAI3 GNAO1 GNG2 GNL3L GNMT GOLIM4 GOLPH3 GOSR1 GOT2 GP2 GPC3 GPD1 GPHN GPS1 GPX8 GRB10 GSTA4 GSTP1 GTF2I GTPBP1 H1-5 H2AX HADH HADHA HADHB HARS2 HBB HDGFL3 HDHD5 HELLS HIBADH HID1 HINT2 HMBS HMGCS1 HNMT HNRNPA1 HNRNPA3 HNRNPAB HNRNPF HPRT1 HSD11B2 HSD17B4 HSPA14 HSPA1L HSPB1 IAPP IDE IDH3B IFT27 IGF2BP1 IGFBP2 IGFBP3 IGFBP5 IGSF1 IKBIP ILRUN IMP3 INCENP INIP INTS6 INTS7 ITGAE ITGB4 ITPRID2 ITSN1 IWS1 KASH5 KATNB1 KCTD14 KCTD15 KIF5C KIFC1 KIN KLHL24 KPNA3 KPNA4 KTN1 LAD1 LAMTOR1 LARS2 LBH LCP1 LDLR LIN28A LMAN1 LNPEP LPCAT1 LRCH3 LRRC1 LRRFIP1 LSM3 LSM4 LSM7 LSS LUC7L LXN M6PR MAN2B2 MAN2C1 MAOA MAP2 MAP2K6 MAP3K20 MAP4 MAP7D3 MARS2 MAT2B MBOAT7 MCM2 MCM5 MEAK7 MECP2 MED10 MED23 MED24 MED28 MERTK MFGE8 MGAT1 MICAL1 MICAL3 MID1IP1 MIPEP MMUT MOB3A MPDZ MPHOSPH8 MPP2 MRM3 MRPL15 MRPL18 MRPL35 MRPL48 MRPS10 MRPS14 MRPS16 MRPS26 MRPS27 MRPS31 MSH3 MSH6 MT1F MTA1 MTA3 MTCL3 MTTP MUC1 MUC13 MYCBP MYEF2 MYL12B MYL3 MYL9 MYLK MYO1B MYOF NAA10 NAA20 NACC1 NAP1L4 NAPG NARS2 NAXD NCDN NCLN NDC80 NDUFA12 NDUFA13 NDUFA3 NDUFA9 NDUFAF2 NDUFB11 NDUFB5 NDUFB7 NDUFV1 NEO1 NEXN NFU1 NGDN NIBAN1 NIPSNAP3A NIT1 NKAP NLE1 NLRP2 NMD3 NMT1 NNMT NOA1 NOCT NOL3 NOP16 NPC1 NPC2 NPM1 NPTN NPTX2 NR2F6 NR3C1 NSMAF NT5DC1 NTMT1 NUBP1 NUCKS1 NUDT4 NUDT5 NUP43 NUP54 NUP85 NUSAP1 NXN OARD1 OCRL OGDHL OGFOD1 OGT OTC P3H1 PAK1 PALM2AKAP2 PALM3 PALS1 PAM PATL1 PAXX PCLO PCP4 PCSK1N PCSK2 PCYT2 PDE12 PDE5A PDIA2 PDLIM7 PDPN PDZK1 PEG10 PF4 PFN2 PGD PGK1 PGP PGRMC1 PHC1 PHC2 PHF6 PHYH PICALM PIP4K2A PIP4K2B PIP4K2C PITHD1 PLA2G1B PLBD1 PLD3 PLEKHA7 PLP2 PLXNA2 PM20D2 PNLIP PNLIPRP1 POGZ POLB POLD3 POLDIP2 POLDIP3 POLR3F POP7 PPM1H PPP1R13L PPP2R1A PPP2R5D PPP6C PQBP1 PRCP PRKACA PRKAR1A PRKAR2A PRKAR2B PRKCD PRMT1 PROM1 PRPF18 PRPH PSAT1 PSMA2 PSMA7 PSMB2 PSMD11 PSMD14 PSME3 PSMG1 PTGIS PTPN1 PTPRN PTRH2 PURA PURB PWWP3B PYGL PZP QNG1 QPRT R3HDM2 RAB21 RAB32 RAB39B RAB9A RABAC1 RABGGTB RAD23A RAF1 RALGPS2 RAP1GAP2 RAP1GDS1 RAPH1 RASA1 RBM14 RBM26 RBM4 RBM42 RBM8A RBMS2 RBPMS RCL1 REEP1 RFC2 RHPN2 RNASEH2A ROM1 RPL22 RPL32 RPL35 RPL36A RPL37 RPL7L1 RPP30 RPRD1B RPS10 RPS26 RPS27 RPS4Y1 RRAS RRM2 RRP15 RRP9 RTF1 RTN3 S100A13 S100A14 S100A16 S100A6 SALL4 SAMD4B SAMHD1 SAP30BP SBNO1 SCARB1 SCCPDH SCG2 SCG3 SCG5 SCLY SCP2 SCPEP1 SDHA SEC24A SEPHS2 SERPINA3 SERPINB5 SERPINB9 SERPINH1 SF3B5 SGPL1 SH3BP1 SH3BP5L SHPK SIAE SIPA1L1 SKA3 SLAIN2 SLC17A5 SLC25A13 SLC31A1 SLC35B2 SLC37A1 SLC7A3 SLC7A5 SLC9A7 SMARCA2 SMYD3 SNAP25 SNRPA1 SNRPC SNRPE SNTB1 SNU13 SNX3 SOD3 SORT1 SOX17 SPART SPIN1 SPINK1 SPTLC3 SRP9 SRRM1 SRSF11 SRSF7 SRSF9 SS18 STAU1 STK26 STMN1 STRAP STRN4 STX8 STXBP1 STXBP5 SUCLG2 SUDS3 SUGT1 SUMO2 SV2A SYAP1 SYCN SYN1 SYTL1 TAF15 TAF8 TAGLN TBL2 TCEAL1 TCEAL4 TCEAL5 TCF7L2 TDRD7 TDRKH TECPR1 TERF2IP TES TEX10 TFAM TGM2 THADA TIMELESS TIMM23B TIMM44 TIMMDC1 TLE4 TMBIM4 TMED10 TMED8 TMEM109 TMEM163 TMEM192 TMEM214 TMEM98 TMOD1 TNPO1 TNS1 TNS3 TOM1L1 TOP2B TOR1AIP1 TPM1 TPM2 TPM4 TPPP TRIM2 TRIM28 TRIP10 TRMT2A TSLIG3B TSPAN13 TSPAN7 TSPAN9 TSTD1 TTC17 TTLL11 TUBGCP2 TXN TXNDC9 TXNRD1 TXNRD2 TYMS U2AF1 UAP1L1 UBAP2 UBE2D4 UBE2NL UBE4A UBE4B UBL5 UBP1 UCHL3 UGDH ULK1 UMPS USP22 VIM VKORC1L1 VPS18 VPS26B VPS37C VPS45 VPS50 VRK1 VSNL1 VTN WASHC1 WIPF2 XRCC1 YWHAQ ZC3H11A ZC3H13 ZC3H7A ZFAND5 ZMPSTE24 ZNF107 ZNF428 ZNF831 ZYX

Column: 41598_2019_57305_MOESM3_ESM.xlsx-Sheet1-PROTEINS_REACHING_ISLET_ABUNDANCE_VALUES
Caption: increased by encapsulation, from 7.51% regulated in response to the differentiation cocktail alone to **2**  Supplemental Table 2
Genes (277): ACSL4 ACSS1 ACTR10 ACTR3B ADI1 AGO2 AIF1L AMPD2 ANKRD17 API5 ARHGDIA ARID3B ARL2 ATAD3A ATIC ATL3 ATP5MF-PTCD1 ATP5MK ATP6V1E1 BCAT2 BCL2L1 BCL2L13 BID BMERB1 BUD31 BZW1 CALD1 CAMK2D CAND2 CAP1 CAPRIN1 CAPZB CCDC22 CCN1 CDK9 CELF2 CHERP CHGA CHN1 CIAO1 CIP2A CISD2 CKMT1A CLIP1 CNN1 CNPY3 COG3 COLGALT1 COX7A2 CPNE1 CS CSE1L CSNK2B CSTF2T CTCF CTNNA2 CTNNB1 DBT DCAF7 DCTD DDAH2 DDX39A DDX39B DHODH DHX29 DIMT1 DPH2 DTYMK DUT EFTUD2 EHD1 EI24 EIF3H ELOC EMC6 ENGASE ERO1A EXOSC4 EXOSC5 EYA3 F11R FADD FAHD2A FAM107B FAM114A1 FBN1 FBP1 FDXR FLOT1 FNDC3A FNTA FTH1 G3BP1 GALNT3 GCC1 GDI1 GGH GLDC GLIPR2 GLRX5 GMFB GNAI3 GOSR1 GSTP1 GTF2I H1-5 H2AX HARS2 HDGFL3 HIBADH HID1 HMBS HMGCS1 HNRNPF HSD17B4 IDE IDH3B IFT27 IGFBP3 IMP3 INCENP INIP KTN1 LAD1 LAMTOR1 LBH LCP1 LDLR LMAN1 LPCAT1 LRCH3 LRRFIP1 LSM3 LXN M6PR MAN2C1 MAP3K20 MAP4 MAT2B MBOAT7 MCM5 MERTK MPDZ MPP2 MRPL15 MRPL48 MRPS26 MRPS31 MTCL3 MYEF2 MYL3 NAA10 NAA20 NCDN NCLN NDUFA12 NDUFAF2 NDUFB11 NDUFB5 NDUFV1 NEXN NKAP NLE1 NPC1 NPM1 NR3C1 NSMAF NUBP1 NUCKS1 NUDT4 NUDT5 NUP54 OARD1 OCRL OGT PALM2AKAP2 PALM3 PDE12 PDZK1 PGD PGK1 PGP PGRMC1 PHC1 PICALM PIP4K2C PLD3 PLEKHA7 POGZ POLDIP2 POLR3F PPM1H PPP2R1A PPP6C PQBP1 PRKAR1A PRKAR2B PRPH PSAT1 PSMA7 PTPN1 PTRH2 PURB PYGL R3HDM2 RAB21 RAB39B RALGPS2 RAP1GAP2 RASA1 RBM14 RBM26 RBM4 RBM8A RCL1 RNASEH2A RPL7L1 RPP30 RPRD1B RPS26 RRAS RRP15 RTN3 S100A16 SAMD4B SAMHD1 SCPEP1 SDHA SEC24A SERPINB9 SH3BP1 SH3BP5L SHPK SIPA1L1 SKA3 SLC25A13 SLC37A1 SLC9A7 SNRPE SRP9 SRSF7 SRSF9 STK26 STRAP STX8 SUDS3 SUGT1 SYAP1 TAF8 TCEAL1 TCF7L2 TDRKH TECPR1 TES TIMM23B TIMM44 TIMMDC1 TLE4 TMED8 TMEM192 TNPO1 TNS1 TOM1L1 TOP2B TRMT2A TSLIG3B TSPAN13 TUBGCP2 U2AF1 UBL5 UCHL3 VIM VPS26B VSNL1 ZC3H11A ZMPSTE24 ZYX

Column: 41598_2019_57305_MOESM3_ESM.xlsx-Sheet1-Unnamed_6
Caption: increased by encapsulation, from 7.51% regulated in response to the differentiation cocktail alone to **2**  Supplemental Table 2
Genes (1029): AAAS AACS AAR2 ABCB7 ABCD1 ABCF1 ABCF2 ABI1 ACAA1 ACACA ACAD11 ACAT2 ACIN1 ACOT9 ACSF2 ACSL3 ACTR1B ADAM9 ADNP ADSS2 AFG2A AFG2B AGK AGL AGPS AGRN AHCTF1 AHSA1 AKAP13 AKAP8 AKT1 ALDH16A1 ALKBH4 ALYREF AMPD2 ANAPC1 ANAPC2 ANKHD1 ANKLE2 ANKRD44 ANKS1A ANLN ANO10 ANP32E ANPEP ANXA1 AP1S3 AP2A1 AP2M1 AP2S1 APEH APLP2 APOC1 APOC3 APRT ARFGEF1 ARFIP1 ARHGAP21 ARHGAP35 ARHGEF1 ARHGEF18 ARID2 ARID3B ARID4A ARID4B ARL2 ARL6 ARL6IP4 ARL6IP5 ARMC6 ARPC4 ARRB2 ARSA ARSB AS3MT ASAP1 ASMTL ATAD1 ATF7 ATP11C ATP1B3 ATP2C1 ATP5F1C ATP5F1E ATP5MK ATP6V0A2 ATRX ATXN10 AURKB AVL9 B4GALT4 BABAM1 BACH1 BAG5 BANF1 BAX BAZ2A BCAP29 BCAP31 BCAS2 BCKDHB BCL2L1 BDH1 BLTP3B BOD1L1 BPHL BPTF BRD4 BSCL2 BTF3 BZW1 C12orf57 C8orf82 C9orf78 CALD1 CAP2 CAPN15 CAPZB CBX8 CCAR1 CCDC117 CCDC6 CCDC9 CCN1 CDC20 CDC42BPB CDC50A CDC73 CDH1 CDK11B CDK12 CDK2 CDK7 CDV3 CDYL CECR2 CEP170 CEP250 CEP43 CEP97 CERT1 CFAP298 CFDP1 CHAMP1 CHD3 CHD4 CHD8 CHERP CHGA CHLSN CHMP1A CHMP4A CHORDC1 CHP1 CHTOP CIAO1 CKAP5 CKB CLIC4 CLIP1 CLMN CLNS1A CLPP CLUH CMTR1 CNN2 CNN3 CNNM3 CNOT1 CNOT12 CNOT7 CNTROB COA3 COBL COG4 COIL COMMD10 COMMD6 COPS5 COPS7B COQ8B CORO1C COX7A2 CPD CPNE1 CPSF1 CPSF2 CPSF4 CROCC CSDE1 CSK CST4 CTBP2 CTCF CTDP1 CTNND2 CTPS2 CTSZ CUEDC2 CUL1 CUL4A CUL4B CUL7 CUX1 CYC1 CYFIP1 CYP51A1 DAP3 DARS1 DAZAP1 DCAF13 DCAF7 DCK DCPH1 DCUN1D3 DDI2 DDOST DDX10 DDX23 DDX24 DDX27 DDX39B DDX42 DDX46 DDX59 DEGS1 DENND6A DHODH DHTKD1 DHX15 DHX29 DHX36 DHX38 DHX57 DIAPH1 DICER1 DKC1 DLGAP4 DNAH14 DNAJA1 DNAJB4 DNAJB6 DNAJC10 DNAJC7 DNAJC9 DNTTIP2 DOCK1 DPCD DPM3 DPY19L3 DPYSL3 DPYSL4 DSCC1 DST DUS1L DYNC1I2 DYNC1LI1 DYNLT3 DYSF ECHDC3 EDC4 EEF1A2 EEF1G EHBP1 EHMT2 EIF2AK2 EIF2AK3 EIF2AK4 EIF2D EIF2S3 EIF4G3 EIF5 EIF5B ELOC ELP1 ELP2 EMC1 ENAH EP300 EPB41 EPB41L2 EPCAM EPN1 EPPK1 ERC1 ERCC3 ERG28 ERLIN1 ESF1 ESYT1 EXOC4 EXOSC7 EYA3 FADD FAF1 FAM184B FAM20B FASTKD1 FASTKD2 FBXO22 FBXO42 FDXR FHIP2A FHL3 FILIP1L FKBP15 FKBP9 FLAD1 FLNA FLNC FLOT2 FLRT3 FMR1 FNBP1 FNBP4 FOXA2 FOXP4 FTSJ1 FXR1 FZD10 G3BP1 GAK GALNT2 GANAB GAP43 GAPVD1 GATAD2B GBF1 GCC2 GCLM GDPD1 GEMIN2 GEMIN4 GEMIN6 GET3 GFPT1 GGH GID8 GIGYF2 GLDC GLE1 GLIPR2 GLO1 GLRX3 GLUL GMPS GNA13 GNAI3 GNE GOLGA3 GOLGA5 GOLIM4 GPATCH2 GPATCH8 GPBP1 GPC4 GPS1 GPT2 GPX2 GREB1 GRPEL2 GRWD1 GSDME GSK3A GSK3B GTF2B GTF2E2 GTF2F1 GTF2H4 GTF2I GTF3C1 GTF3C3 GTPBP1 GTPBP2 GUK1 HACL1 HARS2 HAUS5 HBA1 HBB HBP1 HDAC1 HDHD5 HDIP1 HEATR1 HELZ2 HEXA HEXIM1 HIP1R HMGCR HMGN5 HMOX2 HNRNPA1 HNRNPF HNRNPH1 HNRNPH2 HNRNPUL2 HRAS HSDL1 HSP90AB1 HSPA4 HSPBP1 HTT IARS1 IDE IDH2 IGF2R IGFBP7 IGLL5 IGSF1 IGSF3 IKBIP IKBKB ILF2 IMPDH1 INCENP INF2 ING5 INPP5F INPP5K INTS1 INTS5 INTS7 IP6K1 IPO9 IRGQ ITGA3 ITGA5 ITGAE ITGAV ITPA ITPR1 ITPR2 ITPR3 JADE3 JPT1 KDM1A KDM4A KDM5A KDM5B KDM8 KIAA0319L KIF13B KIF21B KIF4A KIN KIRREL1 KLHDC3 KMT2B KMT2D KPNA4 KPNA6 KPNB1 KTI12 L1TD1 LAMA5 LARP7 LARS2 LAS1L LBH LDHB LIG1 LIG4 LMNB1 LRBA LRCH1 LRPAP1 LRRC1 LRRC14 LRRC8D LRWD1 LSG1 LSM1 LSM2 LTN1 LUC7L LUC7L3 LUZP1 LYAR MACROH2A2 MAD1L1 MAGED2 MAGI1 MAK16 MAP1B MAP2K3 MAPKAPK2 MARCKS MARK1 MARK2 MAT2A MAT2B MAX MBOAT2 MCM3AP MCRS1 MCU MED16 MED4 MEGF6 METTL13 METTL16 METTL2B METTL3 METTL8 MEX3C MEX3D MFGE8 MGA MGME1 MICAL3 MIS12 MLYCD MORC2 MOV10 MPDZ MPP2 MPST MRC2 MRE11 MRM3 MRPL11 MRPL20 MRPL35 MRPL37 MRPL39 MRPL43 MRPL44 MRPL48 MRPL49 MRPL9 MRPS11 MRPS16 MRPS25 MRPS35 MRPS9 MTCL1 MTDH MVD MYCBP2 MYO18A MYO1B MYO5A NAA10 NAA20 NAA25 NACA NACC1 NAE1 NAP1L1 NAP1L4 NARS2 NAT1 NAT14 NBAS NCAPG NCBP1 NCBP2 NCLN NDC80 NDUFAF1 NEDD4L NEFL NEK9 NELFA NEO1 NES NEU1 NFATC2IP NFATC3 NGLY1 NIFK NIPBL NIT1 NKAP NLRP2 NNMT NOC2L NOL11 NOL7 NOP16 NOP9 NPC1 NPTN NRAS NRDC NSD1 NSUN2 NUDCD1 NUDCD2 NUDT10 NUDT16 NUDT4 NUMA1 NUP133 NUP205 NUP210 NUP50 NUP85 NUP93 NVL OAT ORC3 OS9 OSBPL8 OSGEP OTUD4 OTULIN OXNAD1 P3H2 PAFAH2 PAK2 PAN2 PANK1 PAPSS1 PATL1 PAWR PBK PCID2 PCYT2 PDCL PDE5A PDS5A PES1 PEX14 PGD PGP PGRMC1 PHACTR4 PHB2 PHF21A PIGT PIK3C2A PITHD1 PKM PKP2 PKP3 PKP4 PLCB3 PLCG2 PLD3 PLEC PLEKHG3 PLIN2 PLXNB1 POGZ POLDIP3 POLR1E POLR1G POLR2D POLR2E POLR3C POLR3F POLR3H PON2 POTEE POU2F1 PPAT PPIH PPIL4 PPM1G PPP1R10 PPP2R3A PPP4R1 PPP4R2 PPP6R3 PPWD1 PRCP PRDX5 PRKAB2 PRKACA PRKAR1A PRKCA PRKD1 PRMT1 PRMT5 PRORP PRPF18 PRPF19 PRPF3 PRPF4 PRPF40A PRPSAP1 PRPSAP2 PRRC2A PSAT1 PSEN1 PSMA1 PSMA2 PSMA7 PSMB2 PSMB3 PSMB6 PSMC2 PSMC3 PSMC5 PSMC6 PSMD1 PSMD11 PSMD12 PSMD2 PSMD4 PSMD6 PSME3 PSMG1 PTBP3 PTK7 PTPN1 PTPN13 PTPN2 PTPRA PTPRF PTPRK PTPRN PUM1 PUS7 PYGO2 QPRT RAB11FIP5 RAB35 RAB3GAP2 RAB43 RAB4A RAB6C RABGAP1 RACGAP1 RAD21 RAD23A RAF1 RANGAP1 RAP1GDS1 RAPH1 RASA1 RB1 RBBP6 RBM10 RBM12B RBM14 RBM19 RBM25 RBM26 RBM33 RBM34 RBM4 RBMS2 RBMS3 RCBTB1 RCC1 RCC1L RCL1 RCN1 RCN2 REEP1 RELA RELL1 RFC1 RFC3 RIC8A RIF1 RIOK2 RIOX1 RNASEH2A RNASEH2B RNF14 RNF214 RNF31 RNF5 RNMT RNPS1 ROBO1 ROCK1 ROCK2 RPA1 RPAP1 RPL13A RPL17 RPL18A RPL26 RPL28 RPL32 RPL37 RPL3L RPRD1A RPS10 RPS16 RPS18 RPS2 RPS23 RPS24 RPS27A RPS3A RPS4X RPS5 RPS6KB2 RPS7 RPUSD2 RRAS RRP12 RRP1B RRP8 RSBN1L RSF1 RTF1 RTN4 RWDD1 RYBP S100A16 SACK1H SBNO1 SCAF4 SCAI SCPEP1 SCYL3 SDAD1 SDC1 SEC24A SERPINE2 SERPINF2 SF3B1 SGPL1 SH3BP1 SH3PXD2B SHARPIN SIAE SIRT1 SLC12A2 SLC12A7 SLC25A10 SLC25A13 SLC27A2 SLC27A3 SLC30A5 SLC38A2 SLC7A5 SLK SLMAP SMAD5 SMARCA4 SMARCB1 SMARCC2 SMCHD1 SMN1 SMPD4 SNCA SNIP1 SNRNP200 SNRPA SNRPA1 SNRPB2 SNRPE SNX27 SOAT1 SPART SPATS2 SPATS2L SPEN SRA1 SREBF2 SRFBP1 SRP9 SRPK1 SRSF1 SRSF3 SRSF5 SRSF8 SRSF9 STAM STAU1 STK26 STOML2 STRIP1 STX17 STX8 STXBP4 SUB1 SUDS3 SUGCT SUGP2 SUGT1 SUN1 SUPT5H SYMPK TAMM41 TAOK1 TATDN1 TBC1D14 TBC1D9B TBCK TBL1XR1 TBL3 TCERG1 TCF12 TCF25 TCOF1 TDRD7 TDRKH TES TF TFDP1 TFIP11 THG1L THOC1 THOC2 THOC6 THOP1 THRAP3 THUMPD3 TIGAR TIMM23B TIMM44 TIMM8B TJP3 TLE4 TLK1 TM9SF4 TMCO1 TMED9 TMEM168 TMEM192 TMEM201 TMEM33 TMEM43 TMEM63A TMEM87A TNFAIP8 TNPO2 TNPO3 TOE1 TOMM34 TOP1 TOP2B TOR1AIP1 TOR1B TP53BP1 TPM2 TPP2 TRABD TRAPPC13 TRAPPC5 TRIM5 TRIP10 TRIP12 TRIP4 TRMT10C TRNT1 TRRAP TRUB1 TSC1 TSC2 TSC22D2 TSLIG2 TSPAN13 TSPAN7 TTC1 TTC13 TTF2 TTLL12 TUBA8 TUBG1 TUBGCP2 TUBGCP3 TUT1 TWF2 TXN TXN2 TYMS U2SURP UBA2 UBAP2 UBE2E1 UBE2I UBE2O UBE3A UBE4B UBR4 UBR5 UBXN1 UCHL3 UGGT2 UIMC1 UNC119B UNC13B UNC45A UNG USP10 USP13 USP14 USP19 USP48 USP5 USP7 UTP25 VANGL1 VARS2 VIM VPS25 VPS36 VSNL1 WDR18 WDR33 WDR43 WDR70 WDR74 WEE1 WLS WNK1 WWC3 XPC XPOT XRCC5 XRCC6 XRN2 YME1L1 ZBTB21 ZC3H7A ZC3HAV1 ZCCHC17 ZDHHC13 ZFR ZGPAT ZMYND8 ZNF207 ZNF281 ZNF318 ZNF326 ZNF385A ZNF592 ZNF609 ZNF831

Column: 41598_2019_57305_MOESM3_ESM.xlsx-Sheet1-Unnamed_7
Caption: increased by encapsulation, from 7.51% regulated in response to the differentiation cocktail alone to **2**  Supplemental Table 2
Genes (810): AAR2 AARSD1 ABCB7 ABCC4 ABCD1 ABCF1 ABI1 ABR ACACB ACAD8 ACLY ACOT9 ACSS3 ACTA1 ADA ADAM9 ADAMTS9 ADD3 ADI1 ADPGK ADPRS ADRM1 ADSS2 AFG2A AFG3L2 AFP AGK AGL AGPS AHCTF1 AHSA1 AKAP1 ALDH1A3 ALG1 ALKBH4 AMOT ANAPC1 ANAPC2 ANKFY1 ANKHD1 ANKRD27 ANKRD44 AP2A1 AP2M1 AP2S1 AP3D1 AP3M1 ARHGAP21 ARHGAP35 ARHGEF1 ARHGEF16 ARHGEF18 ARID3A ARK2N ARL15 ARL2 ARL6IP1 ARMC6 ARMC9 ARPC4 ARPC5 ARRB2 ASH2L ASPH ATF7 ATP2C1 ATP5MF-PTCD1 ATP5MG ATP5MK ATP5PO ATP6AP1 ATP6V1F ATRX AUP1 AVL9 B3GLCT B4GALT1 B4GALT4 BABAM1 BACH1 BAG5 BAX BCAP29 BCAP31 BCKDHB BCL2L1 BCOR BCR BHMT BICD1 BLM BLMH BLTP3A BLVRB BMP2K BOD1L1 BRD4 BSCL2 BTAF1 BUD31 BYSL BZW1 C2CD5 CAAP1 CAPN15 CARM1 CARS2 CBX2 CCZ1 CD40 CDC27 CDC37L1 CDC42BPB CDC50A CDC73 CDK2 CDK4 CDK5RAP2 CDK6 CDK7 CDYL CEBPZ CELF1 CEP43 CEP97 CERT1 CFAP298 CFAP36 CHAMP1 CHD4 CHD7 CHD8 CHMP1A CHMP7 CIT CKAP5 CKB CLASP1 CLDN18 CLMN CLNS1A CLPTM1 CNNM3 CNOT1 CNOT10 CNOT7 CNPY4 COL18A1 COL2A1 COL4A2 COLGALT1 COPS7B CORO1C COX6C COX7A2 CPNE1 CPOX CPPED1 CPSF1 CPSF2 CRABP1 CRTAP CS CSK CSRP2 CST4 CTCF CTNND2 CTPS2 CUL1 CUL4A CWC22 CYC1 CYFIP2 CYRIB DAP3 DARS1 DCK DCLK1 DCPH1 DDOST DDX23 DDX31 DDX3Y DDX46 DENND6A DGAT1 DHX16 DHX29 DHX30 DHX35 DIAPH1 DICER1 DKC1 DLGAP5 DNAJC10 DNAJC11 DNAJC19 DNTTIP2 DOCK1 DOHH DPP4 DPYSL4 DRAP1 DRG1 DSCC1 DUSP23 DYNLL1 EEF1A2 EEF1G EFNB2 EGFR EHMT2 EI24 EIF1AD EIF2AK2 EIF2AK3 EIF2AK4 EIF2S3 EIF3M EIF4G1 EIF4G3 EIF5B ELMOD2 ELP2 EMC3 ENDOG EPB41L2 EPHA4 EPN1 ERCC3 ESF1 ESYT1 EXOC2 EXOC4 EXOG EXOSC2 EXOSC5 EYA3 EZH2 F11R F2 FAM169A FAM20B FBLIM1 FBN2 FBXO42 FGA FGB FHIP2A FHOD1 FKRP FLAD1 FLNC FLOT1 FLOT2 FMOD FN1 FNBP1 FNDC3B FOXA2 FOXK1 FRAS1 FREM2 FST FTL FTSJ3 FUT8 FYCO1 GABARAP GABPA GADD45GIP1 GALE GALNT2 GALNT7 GAP43 GAPVD1 GAR1 GATAD2A GCLM GEMIN6 GET3 GFPT1 GGCX GLA GLIPR2 GOLPH3 GPATCH2 GPC2 GPC3 GPC4 GPC6 GPCPD1 GPR107 GPX1 GRAMD4 GTF2E2 GUK1 H2BC18 H6PD HACD3 HAUS5 HBB HDAC1 HDHD5 HECTD4 HELZ2 HERC2 HINT1 HMGCR HNRNPAB HNRNPH2 HNRNPK HNRNPUL2 HRAS HSPA4 HTT HUWE1 IDE IFI16 IFT122 IGF2R IGLL5 IGSF3 IKBIP IKBKB ILF2 IMPACT INCENP INF2 ING1 ING5 INTS1 INTS5 INTS6 INTS8 IPO8 ITGA2 ITGA5 ITGA6 ITPR2 ITPR3 JADE3 JMY KAT7 KATNA1 KDM1A KDM2A KDM5A KDM5B KIF1A KIF1B KIF4A KIN KIRREL1 KLF13 KLHDC3 KMT2B KMT2D LAMA1 LAMA5 LARP7 LCMT1 LCP1 LDLR LEMD2 LIMD1 LIN7A LMF1 LMNB1 LPCAT3 LRRC8A LSM1 LSM7 LUC7L LUZP1 LYPLA2 MAD1L1 MAGOHB MALT1 MAN2B2 MANBA MAP2K1 MAP7D3 MAPK14 MAPKAPK2 MARK1 MARS2 MARVELD3 MBOAT2 MBOAT7 MCU MDC1 MED10 MED16 MED24 MED28 MED4 MEX3D MGA MICAL1 MIS12 MKI67 MPG MPHOSPH10 MPHOSPH8 MPP2 MPP7 MPST MPZL1 MRE11 MRM3 MRPL11 MRPL15 MRPL19 MRPL20 MRPL22 MRPL37 MRPL39 MRPL44 MRPL45 MRPS16 MRPS23 MRPS25 MRPS31 MRPS35 MRPS7 MTA2 MTCH2 MTTP MVB12A MX1 MYO18A NAE1 NARS2 NBAS NCBP2 NCLN NCOA5 NDUFB3 NDUFS2 NDUFS7 NEFM NEK9 NEO1 NFKB2 NID1 NIFK NIPBL NMD3 NOL8 NOP16 NPC1 NRDC NT5DC2 NUBP2 NUDCD2 NUDCD3 NUDT1 NUDT5 NUP210 NUP42 NUP62 NUP93 NXF1 OCIAD2 OGFOD1 ORC3 ORC5 OSBPL2 OSBPL8 OSGEP P3H2 P4HA1 P4HA2 PABPC4 PAK1 PAK2 PAK4 PALS1 PAN2 PANK1 PAPSS1 PARN PBK PDPK1 PDPN PEX14 PFKM PGD PHB1 PHF14 PHF3 PHF5A PHKB PIK3C3 PIP4K2C PKM PKN2 PLCG1 PLCG2 PLEKHG3 PLGRKT PLOD1 PMVK PNKP PNN POGZ POLR1G POLR2A POLR2E POLR2I POLR3F POLR3H POR POSTN POTEE POU2F1 PPAT PPFIBP1 PPIL1 PPOX PPP1R9B PPP2R1A PPP2R1B PPP2R2A PPP2R3A PPP2R5A PPP3CB PPP4R1 PPP5C PRC1 PRCP PREP PRKACA PRKCI PRKD2 PRMT1 PRMT3 PRMT5 PRPF19 PRPF3 PRPF4 PRPSAP2 PSEN1 PSMB3 PSMC3 PSMC5 PSMD1 PSMD11 PSMD2 PSMD6 PSMD7 PSME3 PSPH PTBP2 PTK7 PTPN1 PTPN13 PTPN2 PTPN23 PUM1 PUS3 PUS7 QRSL1 R3HDM2 RAB15 RAB21 RAB4A RABL3 RAC1 RACGAP1 RAD50 RAD54L2 RAI1 RAN RANGAP1 RAP1GDS1 RAPH1 RARS1 RASA1 RB1 RBM14 RBM39 RBM47 RBMS3 RBMX2 RBPMS RCC1 RCC1L RCN1 RCOR3 RELA RELL1 RFX1 RHEB RHPN2 RIF1 RIOX1 RIOX2 RNASEH2A RNF126 RNF220 RNMT ROCK1 RPAP1 RPL23 RPL26 RPL27 RPL38 RPLP0 RPP30 RPRD1A RPS10 RPS11 RPS17 RPS18 RPS24 RPS27A RPS3 RRAS2 RRP12 RRP1B RRP36 RRP8 RSBN1 RSF1 RSRC1 RTCA RTF1 RYBP S100A10 SACK1H SACM1L SAMD4B SAR1B SART3 SCPEP1 SCYL1 SDR39U1 SEC24A SEC62 SERPINE2 SETD1A SF3A3 SF3B2 SF3B3 SGPL1 SH3PXD2B SHPK SKIC2 SLAIN2 SLC25A10 SLC25A12 SLC25A29 SLC30A5 SLC3A2 SLC52A2 SLC67A1 SLC7A5 SMAD4 SMARCD1 SMARCD2 SMARCE1 SMG8 SMN1 SMS SMU1 SNRNP200 SNRPA SNRPA1 SNRPC SNRPE SNX12 SNX27 SNX4 SON SORL1 SORT1 SPART SPC24 SPG7 SPIN1 SPINT1 SPTLC3 SQSTM1 SRCAP SRFBP1 SRRM1 SRRM2 SRSF1 SRSF3 SRSF9 STAU2 STBD1 STIM2 STK10 STK24 STK35 STOML2 STON2 STRAP STRBP STRN4 STT3B SUGP2 SUN1 SURF6 SYMPK SYNCRIP TADA3 TAMM41 TAOK1 TARDBP TARS1 TARS2 TARS3 TBC1D14 TBL1X TCERG1 TCF25 TCOF1 TCP1 TDRD3 THOC2 THOP1 THUMPD3 TIGAR TIMCC TLE3 TLE4 TMCO1 TMEM164 TMEM165 TMEM192 TMEM87A TNPO2 TOMM34 TOR1AIP2 TP53BP1 TP53I11 TPM2 TRAM1 TRAPPC13 TRAPPC14 TRAPPC9 TRIM5 TRIO TRIP10 TRIP4 TRIT1 TRMT10C TRUB1 TSLIG3A TSLIG3B TSPAN13 TSTD1 TTC1 TTC17 TTF2 TTLL11 TUBA8 TUBG1 TUBGCP2 TUT1 TUT4 TXNDC9 U2SURP UBAP2 UBE2J1 UBE2Z UBE3A UBE4B UBL5 UBR4 UBXN1 UNC45A UPF2 UQCRQ URB1 UROD USP5 UTP25 VAC14 VARS1 VARS2 VKORC1 WDR12 WDR33 WDR43 WDR5 WDR70 WIPF1 WWC3 XRCC5 XRCC6 YEATS2 YME1L1 YTHDC1 ZC3H11A ZC3H4 ZGPAT ZNF207 ZNF281 ZNF346 ZNF451 ZNF579 ZNF598 ZNF638 ZNF644

Column: 41598_2019_57305_MOESM3_ESM.xlsx-Sheet1-Unnamed_8
Caption: increased by encapsulation, from 7.51% regulated in response to the differentiation cocktail alone to **2**  Supplemental Table 2
Genes (1073): AAAS AACS AAR2 ABCB7 ABCD1 ABCF1 ABCF2 ABHD16A ABI1 ACAA1 ACACA ACAD11 ACAT2 ACIN1 ACOT9 ACSF2 ACSL3 ADAM9 ADNP ADO ADSL ADSS2 AFDN AFG2A AFG2B AGK AGL AGPS AGRN AHCTF1 AHCY AHSA1 AIMP2 AIP AKAP13 AKAP8 AKR1C3 ALDH16A1 ALYREF ANAPC1 ANAPC2 ANKHD1 ANKLE2 ANKRD44 ANKS1A ANLN ANO10 ANP32E ANPEP ANXA3 AP2A1 AP2M1 AP2S1 APEH APLP2 APOC1 ARFGEF1 ARFIP1 ARHGAP21 ARHGAP35 ARHGEF1 ARHGEF18 ARID2 ARID4A ARID4B ARL6 ARL6IP4 ARL6IP5 ARMC6 ARPC2 ARPC4 ARRB2 ARSA ARSB AS3MT ASAP1 ASMTL ATAD1 ATAD3B ATF7 ATP11C ATP1B3 ATP2C1 ATP5F1C ATP5F1E ATRX ATXN10 AURKB AVL9 B3GAT3 B4GALT4 BABAM1 BABAM2 BACH1 BAG5 BANF1 BAX BAZ2A BCAP29 BCAP31 BCAS2 BCKDHB BCLAF1 BDH1 BIRC6 BLTP3B BOD1L1 BPHL BPNT2 BPTF BRD4 BSCL2 BUB3 C1QBP C1orf116 C8orf82 C9orf78 CAP2 CAPN15 CBS CBX8 CCAR1 CCAR2 CCDC117 CCDC43 CCDC6 CCDC9 CCT6A CD151 CD2BP2 CDC20 CDC42BPB CDC50A CDC73 CDH1 CDK11B CDK12 CDK2 CDK7 CDV3 CDYL CECR2 CEP135 CEP170 CEP250 CEP43 CEP97 CERT1 CFAP298 CFDP1 CHAMP1 CHCHD5 CHD3 CHD4 CHD8 CHLSN CHMP1A CHMP4A CHORDC1 CHP1 CHTOP CHUK CKAP5 CKB CLIC4 CLMN CLNS1A CLPP CLPTM1 CLTC CLUH CMTR1 CNN2 CNN3 CNNM3 CNOT12 CNOT7 CNTROB COA3 COBL COG4 COIL COMMD10 COMMD6 COPS3 COPS5 COPS6 COPS7B COPS8 COQ8B CPD CPQ CPSF1 CPSF2 CPSF4 CRIP1 CROCC CSDE1 CSK CSNK2A3 CST4 CTDP1 CTNND2 CTPS2 CTSZ CUEDC2 CUL1 CUL4A CUL4B CUL7 CUX1 CYC1 CYFIP1 CYP51A1 DAP3 DARS1 DARS2 DAZAP1 DCAF13 DCK DCPH1 DCUN1D3 DDI2 DDOST DDX10 DDX17 DDX23 DDX24 DDX27 DDX42 DDX46 DDX5 DDX59 DEGS1 DENND6A DHTKD1 DHX15 DHX16 DHX36 DHX38 DHX57 DIAPH1 DICER1 DKC1 DLAT DLGAP4 DMD DMXL2 DNAH14 DNAJA1 DNAJB4 DNAJB6 DNAJC10 DNAJC13 DNAJC7 DNAJC9 DNTTIP2 DOCK1 DPCD DPM3 DPY19L3 DPYSL3 DPYSL4 DSCC1 DST DUS1L DYNC1I2 DYNC1LI1 DYNLT3 DYSF ECHDC3 EDC4 EEF1A2 EEF1G EGFLAM EHBP1 EHMT2 EIF2AK3 EIF2AK4 EIF2B1 EIF2D EIF3A EIF3E EIF4G3 EIF5 EIF5B ELP1 ELP2 EMC1 EMD EMG1 ENAH EP300 EPB41 EPB41L2 EPCAM EPN1 EPPK1 ERC1 ERCC3 ERGIC3 ESF1 EXOC4 EXOSC7 FABP7 FAF1 FAM184B FAM20B FAM50A FASTKD1 FASTKD2 FBLL1 FBXO22 FBXO42 FERMT2 FGD4 FHIP2A FHL3 FILIP1L FKBP15 FKBP9 FLAD1 FLNC FLOT2 FLRT3 FMR1 FNBP1 FNBP4 FNDC3B FOXA2 FOXP4 FTO FUBP1 FXN FYCO1 GADD45GIP1 GALE GALM GAN GANAB GAP43 GAPDH GATAD2A GBE1 GCA GCLM GDA GDPD1 GEMIN2 GEMIN5 GET3 GFPT1 GHRL GIGYF1 GJA1 GLB1 GLMN GLS GLUD2 GLUL GM2A GMDS GMPR2 GMPS GNB4 GNL2 GNPAT GOLGA2 GOLGB1 GOT1 GPAM GPATCH4 GPATCH8 GPC3 GPR107 GPS1 GPX1 GRB7 GREB1 GRPEL1 GRPEL2 GRSF1 GRWD1 GSDME GSK3A GSTO1 GSTZ1 GTF2E1 GTF2E2 GTF2F2 GTF2H4 GTF3C2 GTF3C4 GTPBP1 GUF1 H2AZ2 H4C1 HAAO HARS1 HAT1 HAUS5 HBA1 HBB HBP1 HCFC1 HDIP1 HDLBP HELLS HERC4 HEXB HMGA2 HMGCL HMGN2 HMGXB4 HMOX2 HNRNPA0 HNRNPAB HNRNPH1 HNRNPH2 HNRNPK HNRNPR HP1BP3 HPX HS1BP3 HSD17B8 HSPA2 HSPA4 HSPA5 HTRA2 HYI HYOU1 IAPP ICAM1 IFT20 IGF2BP3 IGFBP5 IGLL5 IGSF1 IGSF3 IL6ST ILK ING1 INPP1 INPP5F INSR INTS3 INTS9 IPO8 IRF2BP2 ITGA2 ITGA3 ITGA6 ITGAE ITIH4 ITPKC ITPR1 ITPR2 IWS1 KANK4 KDM3B KDM5A KDM6A KHDRBS3 KIAA0319L KIF13A KIF21A KIF2C KIFC1 KIN KLF13 KLK1 KMT2B KNTC1 KPNA3 KPNA4 KPNA6 KRTAP9-3 LAMA1 LARP4B LARP7 LCN2 LHPP LIG1 LMNA LNPEP LONP1 LPP LRBA LRCH4 LRP2 LRPAP1 LRRC1 LRRC8A LRSAM1 LRWD1 LSG1 LSM14B LSR LTBP1 LTN1 LUC7L LUC7L3 LUZP1 MACROD1 MACROH2A1 MAD2L1 MAGED2 MAP1A MAP2K1 MAPK8 MAPT MARCKSL1 MAVS MB21D2 MBOAT2 MCM3 MCM7 MCTS1 MED15 MED29 MED4 METTL1 METTL13 METTL16 METTL2B MEX3A MEX3C MFF MFN2 MGA MGST2 MIA2 MICAL1 MICOS13 MICU1 MIOS MON2 MORF4L1 MPRIP MPZL1 MRC2 MRM3 MRPL10 MRPL19 MRPL22 MRPL3 MRPL35 MRPL37 MRPL42 MRPL43 MRPL46 MRPL54 MRPS10 MRPS11 MRPS14 MRPS23 MRPS25 MRPS30 MRPS34 MTCH2 MTCL1 MTDH MTIF3 MTTP MVB12A MYCBP MYG1 MYLK MYO18A MYO1E MYOF NAA15 NAA50 NACA NADK NANS NAP1L1 NAPRT NARS1 NASP NAT10 NAV1 NBAS NCAPD2 NCBP1 NCBP2 NDC1 NDC80 NDUFAF1 NDUFC2 NEDD4L NEFL NEK9 NELFA NEO1 NES NEU1 NFATC2IP NGLY1 NIFK NIPBL NLRP2 NNMT NOC2L NOL11 NOL7 NOLC1 NOP16 NOP56 NOP58 NOP9 NOTCH2 NPTN NR2C2 NRAS NRDC NSD1 NSUN2 NUB1 NUDCD1 NUDCD2 NUDT10 NUDT16 NUMA1 NUP133 NUP155 NUP205 NUP210 NUP43 NUP50 NUP93 NVL NXF1 OAT OGA ORC3 OS9 OSBPL8 OSGEP OTUD4 OTULIN OXNAD1 P3H1 PAFAH1B3 PAFAH2 PAK2 PALM PAN2 PANK1 PATJ PATL1 PAWR PBK PCDH7 PCID2 PCNT PCYT2 PDCL PDE4DIP PDE5A PDE6D PDLIM1 PDS5A PES1 PEX14 PHACTR4 PHB2 PHF20 PHF21A PIGT PIK3C2A PIK3R1 PKM PKP2 PKP3 PKP4 PLCB3 PLCG2 PLEC PLEKHG3 PLIN2 PLS3 PLXNB1 PMPCB POGLUT3 POLDIP3 POLR1E POLR1G POLR2D POLR2E POLR3C POLR3H PON2 POTEE POU2F1 PPAT PPIH PPIL4 PPM1G PPP1R10 PPP2R3A PPP4R1 PPP4R2 PPP6R3 PPWD1 PRDX1 PRDX5 PRKAB2 PRKACA PRKCA PRKD1 PRMT1 PRMT5 PRPF18 PRPF19 PRPF3 PRPF4 PRPF40A PRPSAP2 PRRC2A PSEN1 PSMA1 PSMA2 PSMA5 PSMB2 PSMB3 PSMB4 PSMB6 PSMC5 PSMC6 PSMD1 PSMD11 PSMD12 PSMD13 PSMD2 PSMD4 PSMD6 PSME3 PSMG1 PSMG2 PSPC1 PTBP3 PTGES2 PTGES3 PTK7 PTPN13 PTPN2 PTPRA PTPRF PTPRJ PTPRK PTPRN PTTG1IP PUM1 PUM3 PUS7 PYCR2 PYGB PYGO2 QPRT RAB11FIP5 RAB35 RAB43 RAB6C RABGAP1 RAD21 RAD23A RAF1 RALY RANBP2 RANGAP1 RAP1GDS1 RB1 RBBP6 RBM10 RBM12B RBM19 RBM25 RBM33 RBM34 RBMS2 RBMS3 RBP1 RCBTB1 RCC1 RCC1L RCN1 RCN2 RELA RELL1 RFC1 RFC3 RFC5 RIC8A RIF1 RING1 RIOK2 RIOX1 RIOX2 RNASEH2B RNF14 RNF214 RNF31 RNF5 RNMT RNPS1 ROBO1 ROCK1 ROCK2 RPA1 RPAP1 RPL10A RPL13A RPL17 RPL18A RPL23 RPL26 RPL27A RPL28 RPL32 RPL36AL RPL37 RPL39 RPL3L RPL7A RPRD1A RPS10 RPS16 RPS18 RPS2 RPS23 RPS24 RPS27A RPS3A RPS4X RPS5 RPS6KB2 RPS8 RPUSD2 RRP12 RRP1B RRP8 RSBN1L RSF1 RTN4 RUFY1 RWDD1 RYBP S100A10 SACK1H SBDS SBNO1 SCAF4 SCAI SCRN3 SCYL1 SCYL3 SDAD1 SDC1 SEC23IP SERPINE2 SERPINF2 SF3B1 SGPL1 SH3PXD2B SHARPIN SIAE SIRT1 SIRT5 SLC12A2 SLC12A7 SLC25A10 SLC25A22 SLC25A24 SLC27A3 SLC30A1 SLC30A5 SLC38A2 SLK SLMAP SMAD5 SMARCA4 SMARCB1 SMARCC2 SMCHD1 SMN1 SMPD4 SNCA SNIP1 SNRNP200 SNRPA SNRPB2 SNRPD3 SNX27 SOAT1 SPART SPATS2 SPATS2L SPEN SREBF2 SRFBP1 SRPK1 SRSF1 SRSF2 SRSF5 SRSF8 STAM STARD3 STAT1 STAU1 STK39 STOML2 STRIP1 STX17 STX18 STXBP4 SUB1 SUGCT SUGP2 SUN1 SUPT5H SUPV3L1 SUZ12 SYMPK TAMM41 TAOK1 TASOR TATDN1 TBC1D14 TBC1D9B TBCD TBCK TBL1XR1 TBL3 TCERG1 TCF12 TCF25 TCOF1 TCP1 TDRD7 TFB1M TFDP1 TFIP11 THG1L THOC1 THOC2 THOC6 THOP1 THRAP3 THUMPD3 TIGAR TIMM50 TIMM8B TJP3 TLK1 TM9SF4 TMCO1 TMED5 TMEM168 TMEM201 TMEM33 TMEM43 TMEM63A TMT1A TMX3 TNFAIP8 TNPO2 TNPO3 TOE1 TOMM34 TOP1 TP53BP1 TP53RK TPM2 TPMT TPP2 TRA2A TRA2B TRABD TRAPPC13 TRAPPC5 TRIM25 TRIM5 TRIP10 TRIP12 TRIP4 TRMT10C TRNT1 TRRAP TRUB1 TSC1 TSC2 TSC22D2 TSLIG2 TSPAN7 TSTD1 TTC1 TTC13 TTF2 TTLL12 TUBA8 TUBB3 TUBG1 TUBGCP3 TUT1 TWF2 TXN2 TYMS U2SURP UBA2 UBA52 UBAP2 UBE2E1 UBE2I UBE2O UBE3A UBE4B UBR4 UBR5 UBXN1 UGGT2 UIMC1 UNC13B UNC5C UNG USP10 USP13 USP14 USP19 USP28 USP48 USP5 USP7 UTP25 VANGL1 VARS2 VAT1 VIL1 VPS25 VPS36 VPS4A VTCN1 VWA8 WDR33 WDR43 WDR70 WDR74 WDR91 WEE1 WLS WNK1 WWC3 XPC XPOT XRCC5 XRN2 YME1L1 ZBTB21 ZC3H7A ZCCHC17 ZDHHC13 ZFR ZGPAT ZMYND8 ZNF207 ZNF281 ZNF318 ZNF326 ZNF385A ZNF423 ZNF592 ZNF609 ZNF831

Column: 41598_2019_57305_MOESM4_ESM.xlsx-Sheet1-VENN_LISTS
Caption: Effect, Early Encapsulation Effect and Late Encapsulation Effect (Fig. 4a, left panel, Supp. Table **3**)  Supplemental Table 3
Genes (207): A1CF ABCD3 ABRAXAS2 ACAD11 ACTA1 ACY1 ADAM17 AFG2A AFP AGL ALDH1L2 ANKRD44 ANO10 APEH ARF4 AS3MT ASRGL1 ATP8A1 B4GALT4 BANF1 BIN1 CAP2 CASP3 CCAR1 CD9 CDH1 CELA2A CELA2B CEMIP2 CHCHD7 CNN2 CNN3 COA3 COMMD6 COX6C CPE CRYM CSRP2 CST6 CTSZ CUL4A CXXC1 DDX20 DHFR DLGAP4 DLGAP5 DNAH14 DPH5 DR1 DUS1L DYSF ECHDC3 ECM1 EEF1G ENAH ENDOG EPCAM FABP1 FABP5 FASTKD1 FIP1L1 FKBP10 FLNC FNBP1L GALM GATAD2A GCLM GGCX GINS2 GJA1 GLB1 GLUL GNMT GOLIM4 GP2 GPC3 GRB10 GSTA4 HBB HINT2 HNRNPAB HSPA14 HSPA1L IGSF1 ILRUN INTS6 ITGAE ITGB4 ITSN1 IWS1 KASH5 KCTD14 KCTD15 KIFC1 KIN KPNA3 KPNA4 LRRC1 LSM4 LUC7L MAN2B2 MAOA MAP2K6 MAP7D3 MARS2 MED24 MED28 MFGE8 MICAL1 MICAL3 MID1IP1 MPHOSPH8 MRM3 MRPL18 MRPL35 MRPS16 MTTP MYCBP MYO1B MYOF NACC1 NARS2 NDC80 NDUFA13 NEO1 NMD3 NMT1 NOP16 NPTN NT5DC1 NTMT1 NXN OGDHL OTC P3H1 PALS1 PATL1 PCYT2 PDE5A PDLIM7 PEG10 PHC2 PHF6 PHYH PLBD1 PLP2 PM20D2 POLDIP3 PRKACA PRKCD PRMT1 PRPF18 PSMA2 PSMB2 PSMD11 PSME3 PTPRN QPRT RAB32 RABGGTB RAD23A RAP1GDS1 RBM42 RBMS2 RBPMS RPL37 RPS10 RPS27 RRP9 S100A13 S100A14 SAP30BP SBNO1 SCP2 SGPL1 SIAE SLC35B2 SOD3 SOX17 SPART SPIN1 SPINK1 STAU1 STMN1 TAF15 TDRD7 THADA TMEM163 TPM2 TRIP10 TSPAN7 TSPAN9 TSTD1 TTC17 TXNRD1 TYMS UAP1L1 UBAP2 UBE4B VKORC1L1 VPS45 VRK1 VTN ZC3H7A ZFAND5 ZNF107 ZNF831
